Paper: PMC3234275
Gene lists read by software from the paper's tables and supplementary files (Rummagene). Names were converted to human gene symbols, whatever the organism studied; row order is not kept.

Column: pone.0028600.pdf-4-Candidate
Genes (7): ATM BLK ENOX1 GALNT1 GRB14 TENM2 ZNF536
